Paper: PMC5405697
Source: Rummagene, which extracts columns of genes from supplementary tables. Genes are given as human symbols even where the study used another organism, and not in the table's order.

Column: nihms859966.nxml--Gene
Caption: (72%) were detectable as pre-leukemic clonal hematopoiesis in 10 patients’ prior PB samples (77%, **Table 2**)  Summary of the changes of variant allele frequency (VAF) of driver mutations from the time of primary cancer diagnosis to the time of of t-MN diagnosis. Only 13 cases are shown because UID984 did not have any driver mutations detected. Eleven of 13 patients (85%) had evidence of detectable driver mutations in PB samples obtained at the time of primary cancer diagnosis. Variants that were not detected in prior PB samples are indicated as ND (not detected). For each variant detected in the prior PB samples, depth of sequencing at the given allele and binomial P value of the variant are listedWT1RUNX1IDH2SRSF2DNMT3ATP53TET2U2AF1NRASPTPN11KRASFLT3GNB1KDM6ARAD21GATA2
Genes (16): TP53, U2AF1, IDH2, NRAS, DNMT3A, PTPN11, RAD21, WT1, FLT3, KDM6A, RUNX1, KRAS, SRSF2, GATA2, TET2, GNB1
